Source: Rummagene, which extracts columns of genes from supplementary tables. Genes are given as human symbols even where the study used another organism, and not in the table's order.

Genes (7): PRKCI, PRKCH, PRKCE, PRKCZ, PRKCG, PRKCA, PRKCB
Column: v1.xml-Table_1-Isozyme

Paper: PMC5403564
